Paper: PMC10610419
Gene lists read by software from the paper's tables and supplementary files (Rummagene). Names were converted to human gene symbols, whatever the organism studied; row order is not kept.

Column: polymers-15-04121.nxml--Sample_Name
Caption: material of jute fiber and glass fiber through manual stacking method. Table 6 and **Table 7**  Results of the tensile, flexural, and microhardness tests of the compositeC1C2C3C4C5C6
Genes (5): C3, C5, C4A, C6, C2
